Paper: PMC4016313
Source: Rummagene, which extracts columns of genes from supplementary tables. Genes are given as human symbols even where the study used another organism, and not in the table's order.

Column: 1471-2105-15-S1-S6-S5.txt--Unnamed_7
Caption: chose to analyze the list obtained using PRPF19 as Target gene (see Additional File **5**)  Additional file 5PRPF19 Output gene list. The file include the output gene list, in a tab-delimited text format, obtained by the analysis of the PRPF19 gene  Click here for file
Genes (2406): AAK1, AASDHPPT, ABAT, ABCA1, ABCB1, ABCB6, ABCC1, ABCC3, ABCC6, ABCD3, ABCE1, ABCF2, ABCG1, ABHD2, ABHD5, ABHD6, ABI1, ABI2, ABLIM1, ABR, ACAA1, ACAA2, ACACB, ACAT1, ACBD3, ACO2, ACOT7, ACOX1, ACP1, ACSL1, ACSL3, ACTL6A, ACTN1, ACTR2, ACTR3, ACVR1, ACVR1B, ACY1, ACYP1, ADAM17, ADAM19, ADARB1, ADCK2, ADCY3, ADCY7, ADCY9, ADD1, ADD3, ADGRG1, ADGRL1, ADH5, ADIPOR2, ADK, ADM, ADO, AFF1, AGFG1, AGFG2, AGGF1, AGO2, AGPAT2, AGPS, AHCY, AHCYL1, AHNAK, AHR, AHSA1, AIFM1, AIMP1, AIMP2, AK1, AK4, AK6, AKAP1, AKAP12, AKAP13, AKAP8L, AKR1A1, AKR1B1, AKR1C1, AKR7A2, AKT3, ALAD, ALCAM, ALDH18A1, ALDH1A2, ALDH3A2, ALDH4A1, ALDH6A1, ALDOA, ALDOC, ALG3, ALG8, ALOX5, AMACR, AMD1, AMIGO2, ANAPC5, ANGPT1, ANK3, ANKLE2, ANKRD10, ANKRD12, ANP32A, ANP32B, ANP32E, ANXA1, ANXA11, ANXA2, ANXA3, ANXA4, ANXA6, AP1S1, AP1S2, AP2A2, AP2B1, AP2S1, AP3D1, AP3S1, AP3S2, APBA2, APBB2, APEX1, API5, APLP2, APOBEC3C, APPBP2, APRT, AQP3, ARAP2, ARF1, ARF3, ARF4, ARFGEF1, ARFGEF2, ARG2, ARHGAP19, ARHGAP25, ARHGAP45, ARHGEF12, ARHGEF2, ARIH1, ARIH2, ARL1, ARL2BP, ARL3, ARL4A, ARL4C, ARL6IP1, ARL6IP5, ARMC8, ARMCX6, ARNT, ARPC1B, ARPC2, ARPC5, ARPC5L, ARPP19, ARRB2, ASAH1, ASF1A, ASL, ASMTL, ASNS, ASPH, ASXL1, ATF2, ATG5, ATIC, ATMIN, ATP11B, ATP1B1, ATP1B3, ATP2A2, ATP2A3, ATP2B1, ATP2B4, ATP2C1, ATP5F1C, ATP5MC1, ATP5MC3, ATP5MF, ATP5MG, ATP5MJ, ATP6AP2, ATP6V0A1, ATP6V0A2, ATP6V0E1, ATP6V0E2, ATP6V1A, ATP6V1B2, ATP6V1C1, ATP6V1D, ATP8A1, ATR, ATRIP, ATRX, ATXN1, ATXN10, ATXN3, ATXN7L3B, AURKA, AURKB, AUTS2, AXL, AZIN1, B2M, BACH1, BAG1, BAG5, BAIAP2, BAX, BAZ1A, BBIP1, BBLN, BBX, BCAP29, BCAT1, BCAT2, BCKDHB, BCL11A, BCL2, BCL2A1, BCL2L1, BCL6, BCLAF1, BCR, BDH2, BHLHE40, BICD2, BID, BIRC5, BLTP1, BLVRA, BLVRB, BMI1, BMP1, BMP2K, BNIP2, BNIP3, BNIP3L, BOLA2, BOP1, BRAP, BRCA1, BRCC3, BRD3, BRD4, BRD8, BST2, BTF3, BTG1, BTG2, BTG3, BTN3A1, BTN3A2, BUB1, BUB1B, BUB3, BYSL, BZW1, C11orf58, C1QBP, C6orf120, CA12, CACNB3, CACYBP, CAD, CADM1, CALCOCO2, CALD1, CALM1, CALR, CALU, CAMK2G, CAMKK2, CAMSAP1, CAMSAP2, CAND1, CANX, CAP1, CAPN1, CAPN2, CAPN7, CAPRIN1, CAPZB, CARD10, CARS1, CASK, CASP1, CASP2, CASP4, CASP6, CAST, CAT, CAV1, CAV2, CAVIN1, CBFB, CBLB, CBR3, CBX1, CBX3, CBX5, CBX6, CCDC28A, CCDC69, CCDC85B, CCDC86, CCDC93, CCNA2, CCNB1, CCNB2, CCND1, CCND2, CCNE2, CCNF, CCNG1, CCNG2, CCNH, CCPG1, CCSER2, CCT2, CCT3, CCT4, CCT5, CCT6A, CCT7, CCT8, CD164, CD2BP2, CD302, CD44, CD47, CD58, CD6, CD9, CD99, CDC123, CDC14B, CDC16, CDC20, CDC25A, CDC25B, CDC25C, CDC27, CDC42, CDC42BPA, CDC42EP4, CDC45, CDC6, CDK1, CDK11A, CDK13, CDK14, CDK16, CDK17, CDK19, CDK2, CDK2AP1, CDK4, CDK5, CDK7, CDKN1A, CDKN1B, CDKN1C, CDKN2C, CDKN2D, CDKN3, CDT1, CDV3, CDYL, CEBPB, CEBPD, CEBPG, CEBPZ, CELF2, CENPA, CENPF, CENPS, CEP350, CEP43, CEP57, CEP68, CERS6, CETN2, CETN3, CFAP410, CFDP1, CFLAR, CGRRF1, CHAF1A, CHD1, CHD1L, CHD4, CHD9, CHEK1, CHKB, CHMP2B, CHPT1, CHST3, CHST6, CHSY1, CHTOP, CIAO1, CIAPIN1, CIRBP, CITED2, CIZ1, CKAP2, CKAP4, CKAP5, CKLF, CKS1B, CKS2, CLASP2, CLCN3, CLCN7, CLDND1, CLEC2B, CLIC4, CLINT1, CLIP1, CLK1, CLN3, CLN5, CLNS1A, CLPP, CLTA, CLTB, CLU, CNOT1, CNOT9, CNPY2, COA1, COBL, COBLL1, COL5A2, COL6A1, COMMD4, COMT, COPA, COPS2, COPS3, COPS6, COPS8, COQ2, COQ9, COX11, COX17, COX4I1, COX5A, COX5B, CPD, CPNE1, CPNE3, CPSF6, CPT1A, CRAT, CREB1, CREB3L2, CREBL2, CREBZF, CREM, CRIM1, CRKL, CRY1, CRYBG1, CSE1L, CSNK1A1, CSNK1D, CSNK1G2, CSNK2A1, CSNK2A2, CSRP1, CSRP2, CSTB, CSTF1, CSTF2, CTBP2, CTDSPL, CTNNA1, CTNNAL1, CTNND1, CTPS1, CTSA, CTSB, CTSD, CTSH, CTTN, CUL4A, CUL4B, CYB561, CYB5A, CYB5B, CYC1, CYCS, CYFIP2, CYLD, CYP1B1, CYP3A4, CYP51A1, CYTH1, DAAM1, DAB2, DARS1, DAZAP2, DBI, DCAF7, DCAF8, DCLK1, DCN, DCTD, DCTPP1, DCUN1D4, DDB2, DDIT4, DDX1, DDX10, DDX17, DDX18, DDX19A, DDX21, DDX23, DDX28, DDX39A, DDX3X, DDX49, DEF8, DEGS1, DENND3, DESI2, DFFA, DGKA, DGKD, DGKZ, DHCR24, DHCR7, DHFR, DHRS7, DHX30, DHX9, DIAPH1, DIAPH2, DICER1, DIDO1, DIMT1, DISC1, DLG1, DLG3, DLG5, DLGAP4, DLGAP5, DMAC2L, DMD, DNAJA1, DNAJB1, DNAJB12, DNAJB6, DNAJB9, DNAJC10, DNAJC2, DNAJC4, DNAJC9, DNASE2, DNM1L, DNM2, DNMT1, DNPEP, DNPH1, DOCK4, DOCK9, DOK4, DPAGT1, DPP3, DPY19L1, DPYSL2, DR1, DST, DTYMK, DUSP1, DUSP10, DUSP3, DUSP5, DUT, DYNC2LI1, DYNLT1, DYRK1A, DYRK2, E2F6, EBAG9, EBNA1BP2, EBP, ECHS1, ECI2, ECPAS, EDRF1, EED, EEF1D, EEF1E1, EFCAB14, EFR3A, EGFR, EGR1, EHD1, EI24, EID1, EIF1, EIF1AX, EIF1B, EIF2AK1, EIF2B2, EIF2S1, EIF2S2, EIF3A, EIF3B, EIF3C, EIF3J, EIF4A1, EIF4A2, EIF4A3, EIF4B, EIF4E, EIF4E2, EIF4EBP1, EIF4EBP2, EIF4G1, EIF4G3, EIF5, EIF5B, ELAVL1, ELF1, ELF2, ELF3, ELF4, ELK3, ELOA, ELOC, ELOVL1, ELOVL5, ELOVL6, EMC1, EMC8, EMG1, EML2, EML4, EMP1, ENC1, ENO1, ENO2, ENOSF1, ENSA, ENTPD4, EOLA1, EPAS1, EPB41L1, EPB41L2, EPHA4, EPHB2, EPOR, EPRS1, EPS8, ERBB2, ERBB3, ERCC1, ERG28, ERH, ERP44, ESD, ESPL1, ESR1, ETF1, ETFB, ETHE1, ETNK1, ETS2, ETV5, EVI5, EWSR1, EXOC7, EXOSC2, EXOSC7, EXPH5, EXT1, EXT2, EZH1, EZH2, EZR, F2RL1, FABP5, FADS1, FAH, FAM120A, FAM13A, FAM162A, FAM20B, FAM8A1, FANCI, FARP1, FARSA, FASTKD2, FBL, FBXL5, FBXO21, FBXO9, FBXW2, FCGRT, FCMR, FDFT1, FDPS, FDXR, FEM1B, FEN1, FERMT2, FEZ1, FEZ2, FGFR1, FGFR2, FH, FHL1, FHL2, FIBP, FKBP1A, FKBP1B, FKBP2, FKBP4, FKBP5, FKBP8, FLAD1, FLII, FLNA, FLNB, FNBP1, FNBP4, FNDC3B, FNTA, FOLR1, FOS, FOSB, FOSL2, FOXM1, FOXN3, FOXO1, FOXO3, FRY, FRYL, FSCN1, FTH1, FTSJ1, FUBP1, FUS, FXR1, FXYD3, FYN, G3BP1, G3BP2, GABARAPL1, GABPB1, GADD45A, GADD45B, GAL, GALE, GALNT1, GALNT10, GALNT2, GALNT3, GANAB, GAPDH, GAPVD1, GART, GAS7, GATA3, GATAD1, GATD3, GATM, GBE1, GBP1, GCAT, GCDH, GCLC, GCSH, GDF15, GDPD5, GEMIN4, GFPT1, GFUS, GGA2, GGCT, GGCX, GGT1, GINS1, GINS2, GK, GLA, GLG1, GLRX, GLRX3, GLS, GLT8D1, GLUD1, GLUL, GLYR1, GM2A, GMDS, GMFB, GMNN, GMPS, GNA11, GNAI3, GNAQ, GNAS, GNB1, GNB5, GNL3, GNPDA1, GNS, GOLGA1, GORASP2, GOSR1, GOSR2, GOT1, GOT2, GPI, GPNMB, GPR161, GPSM2, GRB10, GRK5, GRK6, GRN, GRSF1, GSDME, GSK3B, GSPT1, GSS, GSTA4, GSTO1, GTF2A2, GTF2H1, GTF3C2, GTSE1, GULP1, GUSB, GYG1, H1-10, H2AC11, H2AC7, H2AX, H2AZ1, H2AZ2, H2BC21, H2BC4, H2BC5, H3-3A, HACL2, HADH, HADHA, HAT1, HBA1, HBEGF, HBP1, HCCS, HCFC1, HDAC1, HDAC2, HDDC2, HDLBP, HEATR1, HEBP1, HEBP2, HEG1, HES1, HEXA, HEXIM1, HFE, HHEX, HIF1A, HIGD1A, HINT1, HIP1R, HIPK1, HK2, HLA-A, HLA-C, HLA-DQB1, HLA-DRB1, HLA-E, HLA-G, HLF, HLTF, HMCES, HMG20B, HMGA1, HMGB1, HMGB2, HMGB3, HMGCR, HMGCS1, HMGN3, HMGN4, HMMR, HMOX2, HNMT, HNRNPA0, HNRNPA1, HNRNPA2B1, HNRNPA3, HNRNPAB, HNRNPC, HNRNPD, HNRNPDL, HNRNPH1, HNRNPH3, HNRNPM, HNRNPR, HNRNPU, HOMER3, HOXC4, HPCAL1, HPGD, HPRT1, HS2ST1, HSBP1, HSD17B10, HSDL2, HSF2, HSP90AA1, HSP90AB1, HSP90B1, HSPA13, HSPA14, HSPA4, HSPA5, HSPA8, HSPA9, HSPBP1, HSPD1, HSPE1, HSPH1, HTATIP2, HTRA2, HUWE1, IARS1, ICA1, ICAM1, ICMT, ID1, ID2, ID3, ID4, IDH1, IDH2, IDH3A, IDI1, IDS, IDUA, IER2, IFI16, IFI30, IFI35, IFI44, IFITM1, IFITM2, IFRD1, IFT25, IGF2BP3, IGFBP3, IGFBP5, IGFBP7, IGSF3, IK, IL13RA1, IL1R1, IL32, IL4R, IL6ST, ILF2, ILF3, IMMT, IMP4, IMPDH1, IMPDH2, INPP4A, INPP4B, INPP5D, INSIG1, IPO5, IPO7, IPO9, IQGAP1, IQSEC1, IRF1, IRF6, IRF7, ISCA1, ISG15, ISG20, ISG20L2, ITCH, ITGA5, ITGA6, ITGB1, ITGB3BP, ITGB4, ITGB5, ITM2A, ITM2B, ITPR1, ITPR2, ITPR3, ITPRID2, ITSN1, ITSN2, IVD, IVNS1ABP, JADE2, JAG1, JAK1, JARID2, JMJD1C, JMJD6, JOSD1, JPT1, JPT2, JRK, JTB, JUN, JUNB, JUND, KANK1, KANK2, KARS1, KAT6A, KAT6B, KATNB1, KAZN, KBTBD2, KCMF1, KCNJ15, KCNK1, KCTD12, KDELR1, KDELR2, KDM1A, KDM2A, KDM3A, KDM4B, KDM5A, KDM5B, KDM6B, KEAP1, KHNYN, KHSRP, KIAA0232, KIDINS220, KIF11, KIF14, KIF22, KIF23, KIF2A, KIF2C, KIFC1, KLC1, KLF12, KLF5, KLF6, KLF7, KLF9, KLHDC10, KLHL18, KLHL20, KLHL24, KLHL7, KLHL9, KMT2A, KPNA1, KPNB1, KRAS, KRR1, KRT18, KRT7, KTN1, KYNU, LAGE3, LAMA2, LAMA4, LAMC1, LAMP1, LAMP2, LANCL1, LAPTM4B, LARP1, LARP4, LARP4B, LAS1L, LASP1, LDHA, LDLRAD4, LEF1, LEPROTL1, LETMD1, LGALS3, LGALS8, LIMA1, LIMCH1, LIMK2, LIPA, LLGL2, LMAN2, LMNB1, LMNB2, LMO4, LPCAT1, LPCAT4, LPIN1, LPP, LRCH4, LRIG1, LRP1, LRP10, LRP8, LRPPRC, LRRC23, LRRFIP1, LSG1, LSM12, LSM14A, LSM4, LSM7, LSS, LTA4H, LUC7L3, LY6E, LYN, LYPLA1, LYPLA2, LYST, M6PR, MACF1, MACROH2A1, MAD2L1, MAF, MAFF, MAGED2, MAGOH, MALT1, MAN2A1, MAN2A2, MAOA, MAP1LC3B, MAP2, MAP2K1, MAP2K2, MAP2K3, MAP2K4, MAP3K7, MAP3K9, MAP4, MAP4K4, MAP7, MAPK1, MAPK14, MAPK1IP1L, MAPK6, MAPK8IP3, MAPK9, MAPKAPK2, MAPKAPK3, MAPRE1, MAPRE2, MAPRE3, MARCHF6, MARCKSL1, MARK3, MARS1, MAST4, MAT2A, MATR3, MAU2, MAX, MAZ, MBD2, MBD4, MBNL1, MBNL2, MBTPS1, MCAM, MCCC2, MCFD2, MCL1, MCM2, MCM3, MCM3AP, MCM4, MCM5, MCM6, MCM7, MDFIC, MDH1, ME1, ME2, MEA1, MECOM, MECP2, MED1, MED12, MED13, MED13L, MED14, MED8, MEF2A, MEF2C, MELK, MET, METAP2, METTL13, MFAP3L, MFNG, MGST2, MICAL2, MIF, MINK1, MIOS, MKI67, MKRN1, MLEC, MLF1, MLH1, MLLT10, MLLT11, MLX, MOAP1, MPC2, MPHOSPH10, MPHOSPH9, MPP1, MPPE1, MPRIP, MPV17, MPZL1, MPZL2, MR1, MRM2, MRPL12, MRPL17, MRPL19, MRPL23, MRPL3, MRPL35, MRPL40, MRPL57, MRPL58, MRPL9, MRPS11, MRPS12, MRPS14, MRPS31, MRPS35, MRTO4, MSH2, MSH6, MSL1, MSMO1, MSN, MSRB2, MT1X, MTA1, MTAP, MTCP1, MTF2, MTFR1, MTHFD1, MTHFD2, MTMR1, MTMR3, MTMR9, MTREX, MTRR, MTSS1, MTUS1, MUC1, MXD1, MXD4, MXI1, MYB, MYBL2, MYC, MYCBP, MYCBP2, MYDGF, MYH10, MYL12A, MYO10, MYO1B, MYO9B, MYOF, MYZAP, MZT2B, N4BP1, N4BP2L1, N4BP2L2, NAAA, NAB1, NACA, NACC2, NADK, NAMPT, NAP1L1, NAPA, NARS1, NASP, NBR1, NCAPD2, NCAPG, NCBP1, NCBP2, NCK1, NCOA1, NCOA3, NCOR1, NCOR2, NDC1, NDC80, NDST1, NDUFA2, NDUFAB1, NDUFB8, NDUFS1, NDUFS6, NEBL, NEDD4L, NEDD9, NEFH, NEK1, NEK2, NEK7, NEK9, NENF, NET1, NF1, NF2, NFATC1, NFATC2IP, NFATC3, NFE2L2, NFIB, NFIL3, NFYB, NFYC, NGDN, NHERF1, NHP2, NIPBL, NIPSNAP1, NKTR, NKX3-1, NLRP1, NME1, NME4, NMI, NMT1, NMT2, NNT, NOAZFP, NOL7, NOLC1, NONO, NOP16, NOP2, NOP56, NOTCH2, NPC1, NPC2, NPEPPS, NPM1, NPRL2, NQO1, NR2C1, NR2F2, NR2F6, NR3C1, NR4A1, NR4A2, NR4A3, NRG1, NRIP1, NRP2, NSD2, NSDHL, NSF, NSFL1C, NSMCE4A, NT5DC2, NT5E, NUCB2, NUCKS1, NUCLEOLIN, NUDC, NUDT1, NUDT21, NUDT4, NUMB, NUP133, NUP205, NUP210, NUP37, NUP50, NUP62, NUP88, NUP93, NUP98, NUSAP1, NUTF2, OAS2, OBSL1, ODC1, OGA, OGG1, OGT, OIP5, OPN3, OPTN, ORAI2, ORC1, ORC5, OSBPL1A, OSBPL8, OSER1, OTUB1, OTUD4, P4HA1, P4HA2, P4HB, PA2G4, PABPC1, PABPN1, PACS2, PAFAH1B1, PAICS, PAIP1, PAK2, PALLD, PAM, PAPOLA, PARD3, PARP1, PARP2, PARVB, PATZ1, PAWR, PBX1, PBX3, PBXIP1, PCBP2, PCCB, PCF11, PCGF3, PCLAF, PCM1, PCMT1, PCNA, PCNX1, PCSK5, PCSK6, PDAP1, PDCD2, PDCD4, PDCD6, PDE4A, PDE4B, PDE4D, PDE4DIP, PDE8A, PDGFB, PDHA1, PDHB, PDIA3, PDIA4, PDIA6, PDK3, PDLIM1, PDLIM4, PDLIM5, PDLIM7, PDS5A, PDS5B, PDXK, PEA15, PEBP1, PECAM1, PELI1, PER1, PER2, PEX3, PFAS, PFDN2, PFDN4, PFKFB3, PFKL, PFKM, PFKP, PFN2, PGAM1, PGD, PGF, PGK1, PGRMC2, PHACTR2, PHB1, PHF20, PHKB, PHLDA1, PHLDA2, PHLPP2, PHTF2, PI4K2A, PI4KA, PI4KB, PIAS1, PIAS2, PICALM, PIGC, PIGF, PIK3C2B, PIK3R1, PIN4, PINK1, PITPNA, PKM, PKP4, PLAAT3, PLAGL1, PLAUR, PLCL2, PLD1, PLEKHB2, PLIN2, PLIN3, PLK1, PLK4, PLLP, PLOD2, PLP2, PLPBP, PLPP1, PLPP3, PLSCR1, PMAIP1, PML, PMM1, PMS1, PMVK, PNISR, PNN, PNO1, PNPLA2, PNRC1, POLA1, POLD2, POLDIP3, POLE2, POLR1C, POLR2E, POLR2F, POLR2G, POLR2H, POLR2K, POLR3K, PON2, POP5, POP7, PPARD, PPAT, PPFIA1, PPFIBP1, PPFIBP2, PPIA, PPID, PPIE, PPIF, PPIH, PPM1A, PPM1B, PPME1, PPP1R12A, PPP1R15A, PPP1R3C, PPP1R7, PPP2R2A, PPP2R5A, PPP2R5C, PPP3CA, PPP3CB, PPP3CC, PPP6C, PQBP1, PRC1, PRDM2, PRDX2, PRDX3, PRDX4, PRDX6, PREP, PREPL, PRIM2, PRKACB, PRKAR1A, PRKAR2A, PRKCA, PRKCD, PRKCI, PRKCQ, PRKD2, PRKD3, PRMT1, PRMT2, PRMT5, PRNP, PRP4K, PRPF4, PRPF40A, PRPS2, PRRC2C, PRSS23, PSAP, PSD3, PSEN1, PSIP1, PSMA2, PSMA3, PSMA4, PSMA5, PSMB10, PSMB2, PSMB4, PSMB5, PSMB7, PSMC2, PSMD1, PSMD11, PSMD12, PSMD14, PSMD4, PSMD6, PSMD8, PSME2, PSME3, PSME4, PSMF1, PSMG1, PSPH, PTBP1, PTCH1, PTEN, PTGER3, PTGER4, PTGS1, PTK2, PTK7, PTMA, PTP4A1, PTP4A2, PTPA, PTPN1, PTPN11, PTPN12, PTPN18, PTPN2, PTPN21, PTPRB, PTPRE, PTPRF, PTTG1, PTTG1IP, PUM2, PUM3, PURA, PVR, PWP1, PXN, QDPR, QKI, QTMAN, R3HDM1, RAB11A, RAB14, RAB22A, RAB27B, RAB2A, RAB31, RAB40B, RAB4A, RAB5A, RAB6A, RABEP2, RABEPK, RABGAP1, RABGAP1L, RABGGTB, RACGAP1, RACK1, RAD1, RAD23A, RAD23B, RAD51AP1, RAD51C, RAE1, RALA, RALB, RALGAPA1, RAN, RANBP1, RANBP2, RANBP3, RANBP9, RANGAP1, RAP1B, RAP1GDS1, RAP2A, RAPGEF2, RBBP4, RBBP6, RBBP8, RBCK1, RBFOX2, RBL2, RBM25, RBM3, RBM34, RBM39, RBM4, RBM47, RBM5, RBMS1, RBMS2, RBMX, RBPJ, RBPMS, RC3H2, RCC1, RCN2, RCOR1, RDH11, RDX, RECK, RECQL, REEP5, RELA, RER1, RERE, RETREG1, REV3L, RFC1, RFC3, RFC4, RFC5, RFK, RGS10, RGS12, RGS14, RGS2, RHEB, RHOB, RHOBTB3, RHOQ, RIF1, RIN2, RIOK3, RIOX2, RIPK2, RIPOR2, RIT1, RMND5A, RNASEH1, RNASEH2A, RNASET2, RNF10, RNF103, RNF114, RNF13, RNF14, RNF19B, RNF24, RNH1, RNPEP, RNPS1, RO60, ROCK1, RORA, RPA1, RPA3, RPL10, RPL13, RPL14, RPL15, RPL22, RPL27A, RPL31, RPL5, RPN2, RPP30, RPP40, RPS10, RPS21, RPS27A, RPS6KA2, RPS6KA5, RRAGD, RRBP1, RREB1, RRM1, RRM2, RRP15, RRP1B, RRP7A, RRS1, RSL1D1, RTCA, RUBCN, RUFY3, RUNX1, RUNX2, RUVBL1, RUVBL2, RXRA, RXYLT1, RYBP, RYK, S100A11, S100A13, SACS, SAMM50, SAP18, SAP30, SAP30L, SAR1A, SARAF, SART3, SAT1, SBF1, SC5D, SCAF11, SCAMP1, SCARB1, SCARB2, SCCPDH, SCD, SDCBP, SDHC, SDHD, SEC13, SEC14L1, SEC23A, SEC23B, SEC23IP, SEC24A, SEC31A, SEC61G, SEC62, SEC63, SECISBP2L, SEL1L3, SELENBP1, SELENOW, SEM1, SEMA3F, SENP3, SENP5, SEPHS1, SEPHS2, SEPTIN10, SEPTIN11, SEPTIN2, SEPTIN6, SEPTIN8, SERBP1, SERINC1, SERINC3, SERP1, SERPINA1, SERPINB1, SERPINE1, SERPINE2, SERPINH1, SET, SETD2, SF1, SF3A1, SF3A3, SF3B3, SFI1, SFN, SFPQ, SGK1, SGPL1, SGSH, SGSM2, SH3BGRL, SH3BP2, SH3BP5, SH3GLB1, SHC1, SHMT1, SHMT2, SIAH1, SIAH2, SIDT2, SIGMAR1, SIK3, SIRT5, SIVA1, SKAP2, SKIC8, SKP1, SKP2, SLA, SLC11A2, SLC12A2, SLC12A4, SLC16A1, SLC16A3, SLC19A1, SLC1A4, SLC1A5, SLC20A1, SLC25A1, SLC25A11, SLC25A12, SLC25A16, SLC25A20, SLC25A36, SLC26A2, SLC27A2, SLC2A1, SLC2A3, SLC30A1, SLC31A1, SLC35A2, SLC35D1, SLC35D2, SLC39A14, SLC39A6, SLC39A8, SLC4A7, SLC5A3, SLC6A6, SLC6A8, SLC7A1, SLC7A11, SLC7A5, SLC7A6, SLC7A8, SLCO3A1, SLF2, SMAD2, SMAD3, SMAD4, SMAD6, SMARCA1, SMARCA2, SMARCA4, SMARCA5, SMARCC1, SMARCE1, SMC1A, SMC2, SMC3, SMC4, SMPD1, SMS, SMTN, SMURF1, SMYD2, SNAP23, SNAPC5, SNCA, SND1, SNN, SNRK, SNRNP200, SNRPA, SNRPA1, SNRPB, SNRPD1, SNRPD2, SNRPE, SNRPF, SNRPG, SNTB1, SNTB2, SNU13, SNX1, SNX27, SNX3, SNX5, SOBP, SOCS1, SOCS2, SOCS3, SOCS6, SOD1, SON, SORD, SORL1, SOS2, SOX13, SOX2, SOX4, SOX9, SP100, SPAG5, SPAG9, SPARC, SPART, SPATS2L, SPRED2, SPTAN1, SPTBN1, SPTLC2, SQLE, SQOR, SQSTM1, SREK1, SRGN, SRI, SRM, SRP72, SRPK1, SRPK2, SRPRA, SRPRB, SRRT, SRSF1, SRSF10, SRSF11, SRSF2, SRSF3, SRSF4, SRSF5, SRSF6, SRSF7, SRSF9, SS18, SSB, SSBP2, SSH1, SSR1, SSRP1, SSX2IP, ST13, ST3GAL5, ST6GAL1, ST7, STAG2, STAM2, STAMBP, STARD7, STAT3, STAT4, STAT5B, STAT6, STAU1, STIP1, STK10, STK17A, STK24, STK38, STMN1, STOM, STOML2, STX12, STX16, STX3, STX6, STX7, SUB1, SUGP2, SULT1A1, SUMO2, SUN1, SUN2, SUPT16H, SUZ12, SVIL, SWAP70, SYNCRIP, SYNE1, SYNGR1, SYNJ1, SYNJ2, SYPL1, TAB2, TACC1, TACSTD2, TADA3, TAF1D, TAF6L, TAGLN2, TAL1, TANK, TARDBP, TARS1, TAX1BP1, TBC1D1, TBC1D5, TBC1D9, TBCD, TBL1X, TCAF1, TCF20, TCF25, TCF3, TCF4, TCF7, TCF7L2, TCP1, TDG, TEAD4, TERF2IP, TES, TEX261, TFAM, TFAP2A, TFDP1, TFDP2, TFE3, TFPI, TFRC, TGFA, TGFB1, TGFB2, TGFBI, TGFBR2, TGIF1, TGM2, TGOLN2, THAP12, THBS1, THOC2, THRA, THUMPD1, TIA1, TIAL1, TIAM1, TIMELESS, TIMM17A, TIMM8A, TIMP1, TIMP2, TIMP3, TIPARP, TJP1, TJP2, TK1, TKT, TLE1, TLE3, TLE4, TLE5, TLK2, TLN1, TM2D1, TM4SF1, TM9SF1, TMCC1, TMED10, TMED3, TMED5, TMEM106C, TMEM131L, TMEM183A, TMEM41B, TMEM43, TMEM59, TMEM63A, TMEM87A, TMF1, TMPO, TMT1A, TMX1, TMX4, TNFAIP3, TNFAIP8, TNFRSF10B, TNFRSF21, TNFRSF25, TNFSF10, TNFSF12, TNK2, TNPO1, TNRC6B, TNS1, TOB1, TOMM20, TOMM34, TOMM40, TOMM70, TOP1, TOP2A, TOP6BL, TOX4, TP53, TP53I11, TPD52, TPI1, TPM1, TPM2, TPM4, TPP1, TPR, TPX2, TRA2A, TRA2B, TRADD, TRAF3IP2, TRAF3IP3, TRAF4, TRAK1, TRAK2, TRAM1, TRAM2, TRAP1, TRAPPC10, TRIB1, TRIB2, TRIM13, TRIM14, TRIM2, TRIM28, TRIM29, TRIM33, TRIM37, TRIM38, TRIM44, TRIO, TRIOBP, TRIP13, TRMT1, TSC22D1, TSC22D2, TSC22D3, TSFM, TSLIG3A, TSN, TSPAN3, TSPAN4, TSPAN5, TSPO, TSPYL4, TSR1, TTC3, TTC39A, TTLL12, TTLL5, TUBA1A, TUBA3C, TUBB2A, TUBG1, TUBGCP3, TUBGCP4, TUFM, TUG1, TWF1, TXN, TXNL4A, TXNRD1, TYMS, U2AF1, U2AF2, U2SURP, UAP1, UBAP2L, UBE2A, UBE2B, UBE2C, UBE2D1, UBE2D2, UBE2D3, UBE2G1, UBE2G2, UBE2H, UBE2I, UBE2J1, UBE2K, UBE2L3, UBE2M, UBE2N, UBE2S, UBE4A, UBL3, UBN1, UBR2, UBR5, UBTF, UBXN4, UCHL3, UCK2, UCP2, UGCG, UGDH, ULK1, ULK2, UMPS, UQCRB, UQCRQ, URB2, UROD, UROS, USP1, USP10, USP14, USP15, USP34, USP46, USP7, UTP14A, UTP18, UTP25, VAC14, VAMP2, VAMP3, VAMP5, VAMP8, VBP1, VCP, VDAC1, VDAC3, VDR, VEGFA, VEZF1, VLDLR, VOPP1, VPS13C, VPS41, VRK1, VWA5A, WAPL, WARS1, WASHC2A, WASHC4, WDFY3, WDR1, WDR12, WDR18, WDR74, WDR77, WEE1, WIPI1, WIPI2, WNK1, WSB1, WSB2, WTAP, WWC1, WWOX, WWTR1, XBP1, XCL1, XPOT, XRCC5, XRCC6, YARS1, YBX3, YES1, YIF1A, YIPF6, YKT6, YLPM1, YME1L1, YTHDC1, YWHAB, YWHAE, YWHAQ, YWHAZ, YY1, ZBTB1, ZBTB18, ZBTB20, ZBTB7A, ZC3H14, ZC3H15, ZC3HAV1, ZCCHC14, ZDHHC17, ZDHHC3, ZEB1, ZFAND5, ZFP36, ZFP36L1, ZFP36L2, ZFR, ZMYM2, ZMYM4, ZMYM6, ZMYND8, ZNF146, ZNF207, ZNF24, ZNF277, ZNF44, ZNF451, ZNF593, ZNF706, ZNF91, ZPR1, ZWINT
